Paper: PMC11599783
Source: Rummagene, which extracts columns of genes from supplementary tables. Genes are given as human symbols even where the study used another organism, and not in the table's order.

Column: FSB2-38-e70128.nxml-TABLE_4-Gene
Genes (19): CCDC88B, RHOJ, MZB1, TSPAN32, POU2F2, ARHGAP30, ARHGAP25, TIFAB, ARHGAP15, LYL1, FGD2, RNASE6, FCRLA, SNX20, RASAL3, HVCN1, TRAF3IP3, TBC1D10C, P2RY10
